Paper: PMC6913273
Source: Rummagene, which extracts columns of genes from supplementary tables. Genes are given as human symbols even where the study used another organism, and not in the table's order.

Column: JIR2019-3638562.nxml--Targets
Caption: promoting the clearance of death material may be promising therapeutic strategies for treating SLE (**Table 1**)  Possible therapeutic targets for SLEAutophagyCa2+ROSMitochondrial ROSMPONEPAD4DNAP2X7 receptorNLRP3 inflammasomeAIM2Caspase-1GSDMDGSDMEIL-18RIPK1RIPK3MLKLmTORAutophagic-lysosomal degradationAutophagosomes
Genes (11): AIM2, ELANE, GSDMD, GSDME, IL18, MLKL, MPO, PADI4, RIPK1, RIPK3, ROS1
